Source: Rummagene, which extracts columns of genes from supplementary tables. Genes are given as human symbols even where the study used another organism, and not in the table's order.

Genes (21): ASH1L CARM1 DNMT1 DOT1L KMT5A NSD1 NSD2 NSD3 NTMT1 PRDM9 PRMT1 PRMT3 PRMT6 PRMT7 PRMT8 SETD2 SETD7 SMYD1 SMYD2 SUV39H1 SUV39H2
Column: 41375_2025_2515_MOESM1_ESM.docx-2-Methyltransferases

Paper: PMC11879867
